Gene lists read by software from the paper's tables and supplementary files (Rummagene). Names were converted to human gene symbols, whatever the organism studied; row order is not kept.

Genes (7): CDH4, CR2, KRT85, LGI4, NPAS4, RUVBL1, SP140
Column: ijgm-14-4745.nxml--Unnamed_0
Caption: focused on seven genes, which were CDH4, CR2, KRT85, LGI4, NPAS4, RUVBL1 and SP140 (**Table 1**)  Multivariate Cox Regression Analysis of Clinical Factors and Hub GenesLog (HR)AgeGenderTumor stageRisk scoreCR2KRT85LGI4NPAS4SP140RUVBL1CDH4

Paper: PMC8403012
